Source: Rummagene, which extracts columns of genes from supplementary tables. Genes are given as human symbols even where the study used another organism, and not in the table's order.

Genes (18): AGO1, AKT1, AKT2, ATM, CARM1, CCND1, CEBPB, DNMT1, E2F1, EP300, KLF4, MCL1, MDM2, MYC, PMAIP1, PTEN, SIRT1, YY1
Column: pone.0296060.s004.csv--source
Caption: was constructed by combining protein-protein interaction data from multiple databases and manual literature review (**S1 Table**)  Manual literature review for protein Interactions.(CSV)  Click here for additional data file

Genes (15): AKT1, AKT2, DICER1, DNMT1, E2F1, EP300, FOXO3, IGF1R, MCL1, MDM2, MYC, SOD2, SP1, TNRC6A, YY1
Column: pone.0296060.s004.csv--target

Paper: PMC10756525
